Paper: PMC12865332
Source: Rummagene, which extracts columns of genes from supplementary tables. Genes are given as human symbols even where the study used another organism, and not in the table's order.

Column: ALZ-22-e71108.nxml-TABLE_1-Subtype
Genes (12): AIF1, CCL3, CD163, ERN1, FRMD4A, GPNMB, HIF1A, HSPA1A, IFI44L, MKI67, PICALM, TMEM163
